Paper: PMC11792980
Source: Rummagene, which extracts columns of genes from supplementary tables. Genes are given as human symbols even where the study used another organism, and not in the table's order.

Column: v1.xml-Table_3-Gene
Genes (17): AUH CARHSP1 CELF2 CELF3 CELF4 CELF6 CSDC2 ELAVL4 FXR2 HNRNPA2B1 HNRNPL RBFOX1 RBMS1 RBMS3 RPS7 TAF15 YBX3

Column: v1.xml-Table_4-Family_member
Genes (6): CELF1 CELF2 CELF3 CELF4 CELF5 CELF6
